Gene lists read by software from the paper's tables and supplementary files (Rummagene). Names were converted to human gene symbols, whatever the organism studied; row order is not kept.

Genes (11): NR4A2, MT-ND2, MT-ND4L, MT-ND1, MT-CO3, MT-CO1, MT-CYB, MT-ND4, MT-ND5, MT-CO2, MT-ATP6
Column: 41598_2018_21844_MOESM1_ESM.docx-1-Gene
Caption: 1. A complete list of the somatic mutations can be found in Supplementary Table **S1**  Supplementary Information

Paper: PMC5827201
